Gene lists read by software from the paper's tables and supplementary files (Rummagene). Names were converted to human gene symbols, whatever the organism studied; row order is not kept.

Genes (24): ANK3, ASTN2, CACNA1C, CCDC68, CNNM2, CNTN5, CNTNAP2, CSMD1, DAOA, DGKH, FAM110B, FXR1, GABRR1, HLA-C, MCTP1, MMP16, NCAN, NFKB1, NRGN, NT5C2, RIN2, TCF4, TENM4, VRK2
Column: main.nxml--Genes
Caption: 1 × 10−7. These SNPs and the studies that identified them are listed in **Table 1**  Evidence in Our Discovery Data at Loci Previously Reported to Be Associated with SCZ and/or BPDMIR137BRP44, DCAF6—VRK2PCGEM1ITIH1, NEK4ITIH3, ITIH4FXR1NFKB1MCTP1MHCMHC,NKAPLMHC,TRIM26MHC, NOTCH4MHC, HLA-DQA1GABRR1CNTNAP2LOC393076CSMD1LSM1, WHSC1L1FAM110BMMP16ASTN2ANK3CNNM2NT5C2MultipleODZ4CNTN5NRGNCACNA1CCANCNA1CDGKHDAOACCDC68TCF4NCANRIN2

Paper: PMC3923972
